Paper: PMC11331938
Gene lists read by software from the paper's tables and supplementary files (Rummagene). Names were converted to human gene symbols, whatever the organism studied; row order is not kept.

Column: bmjophth-9-1.nxml-Table_1-Demographic_data
Genes (8): CNGB1, LAMA1, PDE6B, PRPF3, PRPF31, RHO, RP1, USH2A
